Paper: PMC7552126
Gene lists read by software from the paper's tables and supplementary files (Rummagene). Names were converted to human gene symbols, whatever the organism studied; row order is not kept.

Column: animals-10-01589.nxml--Protein_Target
Caption: MA, USA at room temperature for 60 min with a horseradish peroxidase (HRP) labeled (**Table 2**)  Western blotting antibodiesRAC1FSHRCCND2PCNAStARCYP11A1β-actin
Genes (5): CCND2, CYP11A1, FSHR, PCNA, RAC1
